Gene lists read by software from the paper's tables and supplementary files (Rummagene). Names were converted to human gene symbols, whatever the organism studied; row order is not kept.

Genes (13): BMPR1A, BMP6, BMPR2, TGFBR1, TGFB1, BMP2, TGFBR2, BMP7, TGFB2, TGFB3, ACVRL1, BMP4, ACVR1
Column: 1471-2407-12-488.nxml--Gene_symbol
Caption: RT-PCR (Lightcycler, Roche). Aliquots of first-stranded cDNA were amplified using gene-specific primer sets (Table **2**)  Primer sets used for quantitative RT-PCR analysisBMP2BMP4BMP6BMP7TGFB1TGFB2TGFB3ACVRL1ACVR1BMPR1ATGFBR1BMPR2TGFBR2

Paper: PMC3495847
